Paper: PMC7746848
Source: Rummagene, which extracts columns of genes from supplementary tables. Genes are given as human symbols even where the study used another organism, and not in the table's order.

Column: fphys-11-612036.nxml--Gene
Caption: about inflammatory response, immune response, and signaling pathways about immune response (Figure 3C and **Table 4**)  DEGs associated with immune response in kidneyK-BC vs 8hGLECTNIP1XLOC_012310TUSC2HSP60CD81IL21RCD34CD59VSIG1K-BC vs 48hTLR13IL11BOKAISLR2IGSF8CD9IL8HSPBCD28IGSF3CD97CD109IGLL5TLR9IL17RBTLR8CD2CD82CD267TCB2SIK2TLR5NLRCIL5RAIL1RAPL1BSERP1TLX1
Genes (28): CD109, CD2, CD28, CD34, CD59, CD81, CD82, CD9, CXCL8, HSPD1, IGLL5, IGSF3, IGSF8, IL11, IL17RB, IL21R, IL5RA, ISLR2, SERP1, SIK2, TLR5, TLR8, TLR9, TLX1, TNFRSF13B, TNIP1, TUSC2, VSIG1
